Paper: PMC6444383
Source: Rummagene, which extracts columns of genes from supplementary tables. Genes are given as human symbols even where the study used another organism, and not in the table's order.

Column: ol-17-05-4375.nxml--DEGs
Caption: the mutated genes, total of 41 consistently expressed genes were extracted (as shown in **Table III**)  Characteristics of 41 consistently expressed genes obtained by integrating the targetScore values and mutations of genesNRASZFHX3NID1BCL7ADICER1RB1SHTN1CAMTA1SYNE1CDKN1BCYLDALDH1A1MMP8MMP13TNFRSF21ZFP36L2CD36HIF1APDGFRAMAFMEF2AMAP3K4SGK1IRS2SESN1STAT3ARL6IP1SYKANKRD12TGFBR2PBX1CDH1KLF6MAFBMED12DUSP2LCP1SHOC2TBL1XR1LMO2EPAS1
Genes (10): CLC, DEFA4, ELANE, EPX, LYVE1, MPO, PRG2, PRG3, RNASE2, RNASE3

Column: ol-17-05-4375.nxml--Target_genes
Genes (32): AHR, ALDH1A1, ANXA1, C1QA, CD27, CD5L, CLC, CXCL12, DPYSL2, EPX, GPR137B, HIF1A, HLA-DPA1, HLA-DPB1, HMOX1, KCTD12, KLF4, LCP1, LUM, MAFB, MS4A6A, NRP1, P2RY13, PDK4, PID1, PRG2, PTPN22, RGS1, RNASE6, SYK, TGFBI, TMEM156

Column: ol-17-05-4375.nxml--Genes
Genes (41): ALDH1A1, ANKRD12, ARL6IP1, BCL7A, CAMTA1, CD36, CDH1, CDKN1B, CYLD, DICER1, DUSP2, EPAS1, HIF1A, IRS2, KLF6, LCP1, LMO2, MAF, MAFB, MAP3K4, MED12, MEF2A, MMP13, MMP8, NID1, NRAS, PBX1, PDGFRA, RB1, SESN1, SGK1, SHOC2, SHTN1, STAT3, SYK, SYNE1, TBL1XR1, TGFBR2, TNFRSF21, ZFHX3, ZFP36L2
